Paper: PMC8571365
Source: Rummagene, which extracts columns of genes from supplementary tables. Genes are given as human symbols even where the study used another organism, and not in the table's order.

Column: 41598_2021_98558_MOESM4_ESM.xls-Calculate_TRIMP-Unnamed_4
Caption: 66.6% of the dataset was used to develop WM**D**  Supplementary Information 4
Genes (11): BBS9 C12orf57 C2 C3 C4A C5 C6 C7 C9 PLAC8 SUPT20H
